Source: Rummagene, which extracts columns of genes from supplementary tables. Genes are given as human symbols even where the study used another organism, and not in the table's order.

Genes (8): APC, CTNNB1, ERBB2, FGFR1, KRAS, NF1, PIK3CA, RET
Column: ccr-22-0437_supplementary_data_ds1_suppds1.docx-0-Exons
Caption: Click here for additional data file

Paper: PMC9527501
